Source: Rummagene, which extracts columns of genes from supplementary tables. Genes are given as human symbols even where the study used another organism, and not in the table's order.

Genes (883): HSPD1, PRP4K, RPLP0, RSBN1, RPS13, SRP72, NSA2, PHGDH, PFKL, RPL32, PSMC4, GPATCH4, BUB3, CLK2, SLBP, CAPZA2, EXOSC6, PFN1, RBM8A, GEMIN4, RPS23, RABL6, CLINT1, WDR82, HSPH1, HNRNPUL1, PSMD2, CTCF, TUBA1A, SS18, TUFM, SARNP, SLC25A13, KARS1, EIF4A3, UGP2, SPOUT1, RIF1, PDCD11, THOC6, ZC3H14, SRRM1, CKMT1A, SCAF1, PCMT1, OSBPL9, PUF60, NIP7, RPL9, ZNF638, RP9, LMNB1, GSK3B, MYH9, VIRMA, ARID2, SLC25A5, CPSF1, GATAD2B, SREK1IP1, NONO, RPL7A, PALS1, PRRC2C, SCLT1, LSM2, FLOT1, HNRNPD, TRIM27, EEF1A1, EXOSC10, DDX17, TPM1, RNPS1, KEAP1, BCL7A, TAF1, LDHB, NUDT21, PNISR, IMPDH2, PRDX6, RARS1, MTHFD1, SEC16A, CEBPZ, DDX41, NUCLEOLIN, MRPS16, RPAP2, RPA1, XRCC5, VDAC1, RPA2, DHX30, SUGP2, EFTUD2, PRKDC, BACH1, PFKM, SRSF10, RPL27A, MRPL38, SNRPN, GPC4, MCM5, CAPZB, RBM14, H2AC14, RPN1, BAG2, RPL17, PSMC5, PRDX1, PPIL4, MRPL28, RPS7, TAF5, TECR, HUWE1, KPNA2, EIF5A, COMMD8, AKAP9, ATXN2, SF3B3, DCD, PPP1CC, CAD, SPTAN1, SMC4, CAND1, PSMD6, PRPF31, NKAPD1, PARP2, BICRA, RAI14, SMARCC2, RPS15A, DCTN2, RPL18, ACTR2, KNOP1, XRN2, NAP1L4, MTA2, RPF2, LUC7L2, ZCCHC17, DHX15, SMARCB1, USP16, PTCD3, FAM120A, PABPC4, YBX1, FEN1, PHF5A, OGDH, WBP11, DDX54, P4HA1, BBX, RBBP6, NKTR, SNRPD3, RPL27, ACIN1, ALDOA, MRPS27, AP3D1, CCT6A, HCFC1, YBX3, SURF6, RANBP1, CWC22, MRPL24, AIMP2, RPL12, POLR2A, PSMD3, CLTC, HSPA4, PRKAR2A, CEP250, MRPS22, GNB1, TP53, CHERP, GART, GAR1, RPL34, PDHA1, THRAP3, TXN, WTAP, XAB2, NSUN2, PSMD11, ACTR3, DIMT1, RSRC1, EXOC1, FKBP4, MYL6, ATXN2L, DDX5, CPSF2, ATP5F1B, RBMX, LTV1, JUP, SF3B2, CTTN, RBM15, PRMT1, TTF1, BPTF, DDX20, HNRNPC, PRKRA, MYO5B, SREK1, ACTA1, ARPC3, SYNCRIP, PNN, DSP, DSG1, TAF3, RPL22, COPG2, ADNP, ARPC5, RPL31, EIF3A, POLR1G, TUBG1, RPL36AL, IK, SRSF1, RAN, CACYBP, EIF2S3, RPS12, PHRF1, KIF21A, H1-0, LRRFIP2, G3BP1, SHMT2, THOC3, RPS4X, PAXBP1, SART3, RBM17, ARF1, EIF3E, CHD6, POLR2L, ENO1, EIF1AX, RO60, PTBP1, NUMA1, GNAI3, NUP205, WDR6, SMARCA5, MRPS35, RPL10, H2BC13, HNRNPA0, PPM1G, TRA2B, TAF9, DDX23, COPB1, TMOD2, CIRSR, PPP2CB, UBA1, NKRF, HNRNPA3, SMC1A, PRPF4, TMA16, SERPINH1, EEF1B2, RPL35A, ELOF1, SNRPD2, TAF12, ARHGEF2, RPL10A, DHX9, CKB, MTDH, CDK12, YWHAQ, CRNKL1, LSM4, PPIA, KIF23, RPL13, NDE1, CFL1, SHMT1, H2AZ2, CAPZA1, SNRNP200, LDHA, PGK1, MDC1, MYO18A, SRPK2, FUS, MOV10, RALY, MED26, RPL5, MIB1, SNRNP40, FLNA, LUC7L, TWNK, FTSJ3, BRD9, SMARCC1, LYAR, EMD, BUD13, RBMX2, RBM22, ILF2, MYO6, ARL6IP4, PCBP1, SART1, RPS28, AQR, HPRT1, ABCE1, FAU, CHD1L, RPL6, EBNA1BP2, MRPS26, RPL14, WFS1, GLUD1, MYH14, ATP5F1C, AP3B1, TRA2A, H2BC26, DLST, WRAP53, GTF2I, MAGOH, ATP1A1, ILF3, SRSF9, PABPN1, SNRPB2, CCNK, MRE11, DSG2, NDUFA9, SMARCE1, NHP2, IMMT, HNRNPUL2, RPL3, XRCC6, RFC1, TF, TRMT10C, SYF2, EIF3D, HNRNPK, MDN1, SMARCA2, TMEM33, ZC3HAV1, TPM3, ZC3H4, HDAC1, RPS24, TAF4, PHB1, NDUFA10, TRIM21, SRP9, RCC2, SNRNP70, LUC7L3, PNPT1, GNB2, AMOT, FAF2, SNRNP27, CPSF6, RHEB, CWF19L2, PQBP1, PRKACA, SLC25A11, TRIM28, RPL24, YTHDC1, FAM133B, CSNK2A2, BUD31, KHDRBS1, STAU1, RAB14, DCTN1, EPPK1, U2AF1, TCOF1, NOC3L, SAP30BP, KIF5B, WDR77, EIF2S2, FBL, PLEC, FXR2, CPSF7, RPS8, TTN, CDK11B, AKAP8L, MFAP1, ACTR1A, MRPS7, ALDH1B1, EEF1E1, MED19, LRRC40, KPNB1, RPL15, PCM1, CFL2, TUBB4B, ARGLU1, PGAM1, TJP1, BRIX1, MYBBP1A, NKAP, GFPT1, SAFB2, BLM, HNRNPL, YWHAE, CHD3, SNW1, HTRA2, NBN, TAF2, ISY1, IARS1, TAF9B, ZNF687, EEF1G, CLK4, DBT, MAPRE2, RRP1B, MED8, IGF2BP2, IGF2BP3, U2SURP, RACK1, TPM4, CCNL1, SMARCD1, SF3B5, LARP1, VCP, SRPK1, PDCD6IP, MCM4, RPL19, ZC3H11A, MYO5C, LIN28B, EIF4A1, HNRNPR, FASN, DDX50, DDX21, SMU1, HNRNPDL, H4C1, DBN1, PHF2, THOC2, MCM7, RANBP2, DYNC1LI1, RPL36, FLOT2, RUFY1, SAP18, CFAP20, RPL29, RPL13A, PHB2, FIP1L1, PLRG1, SNRPC, MYO1B, MYO1C, WDR83, ECI2, YARS1, HSPA5, THOC5, ZMYND8, RPL11, CMAS, DARS1, RACGAP1, RPS14, ACTN4, TAF6, RPL26, CCDC8, LARS1, PDHB, SRP14, ACACA, DDX47, HNRNPH3, RFC5, PCBP2, H1-10, RUVBL1, CDK5RAP2, MYO5A, MYL12A, DHX35, CDC42BPB, MDK, SMARCD2, STRAP, DHX8, RPL30, FIG4, UQCRC1, TUBA1C, RAD50, NRP1, PWP1, PYGL, PRPF38B, EDC3, DDX24, AP3M1, SF3A3, BCAS2, COIL, MED17, SRSF11, RHOA, NOA1, VIM, TFIP11, USP42, CCT4, GTPBP4, PRPF6, REPIN1, GPATCH8, KHSRP, RPL21, WDR33, DDX27, NOP58, IRS4, H1-4, KIF7, CCT2, SFSWAP, SNRPD1, UPF1, RBBP4, SLIT2, DLAT, NAP1L1, HYOU1, EIF5B, VDAC2, EEF2, RRBP1, YES1, GPATCH1, ZNF24, SRSF6, CHD4, NCBP1, MCM6, AP3S2, DDX39B, ZNF326, RSBN1L, TRAF6, NOP56, SF3A2, PYCR3, NCBP2, TAF7, SQSTM1, OSBPL11, SLU7, MPRIP, RPS27A, DNAJA1, IQGAP1, MED14, HSP90AA1, POP1, CHD7, DHX16, WDHD1, ABCF2, POLR2B, MED9, GEMIN2, AKAP17A, POLR1A, SLC16A1, CCT3, KDM5A, CBLL1, ZC3H13, RPS25, HNRNPH2, VAC14, RPS11, PARP1, CDC42BPA, ATP5F1A, RPL18A, RUVBL2, RPL8, ZNF579, RPL37A, U2AF2, ITIH2, MRPL37, GNL2, COPA, MATR3, SRSF7, PGAM5, PRPF8, GLO1, MYL6B, RPL23A, XIAP, BRD7, HRG, TCP1, C1orf35, TAF8, PAICS, RPS19, HNRNPA1, HNRNPAB, CDK1, KIF4A, BICRAL, CD59, DHX36, RPS17, DDX56, FXR1, PHF10, GRWD1, ZCCHC3, TSLIG3A, CCT8, PRPF19, ABCF1, CHLSN, SRSF4, PBRM1, GRSF1, POLR1B, RBM39, RPL28, NOM1, DYNLL1, EIF2AK2, CCT5, CTPS1, PSMC2, DICER1, SAFB, TOP1, DDX39A, GNAI2, GNL3, DDX46, PRPF40A, GAPDH, SFPQ, UQCRC2, RPSA, MKI67, CORO1C, POLR1E, PHF6, H1-2, SRRM2, CASC3, ACTB, SF3B1, SOD1, RPS9, PCNT, RCN2, MTA1, GOLGA5, ARPC1B, IGF2BP1, MCM3, SF3A1, ZFR, GNG12, HNRNPA2B1, MRPS18B, HNRNPM, EEF1D, PPHLN1, STIP1, FLII, RBM25, XPO1, DYNC2I1, ZNF592, GSTP1, RPS27, TMOD3, UACA, HNRNPF, PKM, KLHDC4, PRPF3, ALDH18A1, SMARCA4, EPB41L3, DAP3, ANKRD11, RPL23, FMR1, RAE1, PSMC6, RPL38, DCP1B, ARPC4, SUPT16H, SRSF5, TMOD1, SNRPA1, HSPA8, UBL5, SON, POLR1C, SMNDC1, RSL1D1, OTUD4, ADAR, LBR, MYH10, GORAB, SSB, CWC15, ALYREF, TAF4B, MAT2A, ELAVL1, NAT10, GTF3C5, HNRNPH1, HSP90AB1, NCAPH, PRPF38A, CSNK2A1, RPL4, CPSF3, RBBP7, RPS18, PATJ, CCT7, USP10, ARPC2, NUP88, CXXC1, RPS2, KPRP, RPS20, ATAD3A, WDR1, PRDX3, SRSF2, EIF3C, SMC3, DDX6, EPRS1, CDC40, ACTL6A, CPSF4, STRBP, THOC1, RPS16, CDC5L, AIMP1, RIOK1, NAMPT, NPM1, PPA1, CENPV, MYO1D, SPEN, SRSF3, KIF14, RSRC2, DDX1, HNRNPU, PPIG, RAB1A, MED20, PABPC1, YTHDF2, RPL35, NOP10, NOP2, MYL1, NFAT5, RTCB, POLR1F, UBE2G2, PRMT5, G3BP2, RPL7, HSPA9, DDX3X, TAF10, PRPS2, RPS6, STAU2, ARPC1A, SSRP1, SACK1H, ABT1, ERH, SPTBN1, DDX18, KTN1, CAAP1, MED1, TWF1, YTHDC2, DKC1, RPS3, MACROH2A1, DYNC1H1, HSPA1A, CENPE, NUP214, BCLAF1, AP2B1, SACS, GOLGB1, TBC1D10B, RPS3A
Column: 43587_2023_502_MOESM4_ESM.xlsx-GFP_IP_Raw_data-Unnamed_3; 43587_2023_502_MOESM4_ESM.xlsx-Analysis_SPP-GFP_vs_control_GFP-Unnamed_3
Caption: therapeutic potential, we performed an interactome assay comparing GFP–SPP with control GFP in WT HEK29**3**  Analysis of proteomics data from co-immunoprecipitation experiments with anti-GFP antibody comparing HEK293 cells expressing SPP–GFP with HEK293 cells expressing control GFP (n = 3, two-sided Student’s t-test, FDR < 0.05 was considered significant)

Genes (17): NUP88, DDX24, PSMD2, SLBP, YWHAQ, CHLSN, PCBP1, PSMC4, CAAP1, SNRNP27, HNRNPH2, RPS27, RUFY1, SMC1A, MRPL28, PFKL, TUBG1
Column: 43587_2023_502_MOESM4_ESM.xlsx-Significant_interactors_SPP-Unnamed_3

Paper: PMC10645592
